Gene lists read by software from the paper's tables and supplementary files (Rummagene). Names were converted to human gene symbols, whatever the organism studied; row order is not kept.

Genes (308): PRKG1, MVK, NUAK2, BRD3, LMTK2, CAMK2G, PALS1, KSR2, NEK6, VRK3, DYRK2, MAPK4, PKLR, AAK1, BCKDK, RPS6KA2, STK32C, PTK6, MAP2K5, PRP4K, PXK, CLK1, CIB4, IRAK4, MAP2K6, ITPKB, RPS6KA4, LIMK1, JAK2, EIF2AK2, PRKACG, MST1R, GLYCTK, NEK11, PDGFRB, MAPKAPK2, TLK1, CDK6, MPP1, MOS, SH3BP5L, DDR1, PDK1, EGFR, IP6K3, CAMK1G, ALDH18A1, SYK, TEC, NTRK2, PHKG2, BRD4, NTRK1, PIK3R3, MEX3B, BUB1B, LRGUK, LATS1, PDPK1, DAPK3, OXSR1, AK2, RBKS, AURKC, PANK3, PIP5K1A, FLT4, MKNK1, VRK1, RPS6KB1, NEK3, HIPK2, CDK10, NTRK3, PRKAA1, STK38L, DGKA, PIP5K1B, CLK3, SPHK2, VRK2, NEK2, CAMKK2, PAPSS1, MYO3B, BRAF, PIK3C2G, ZAP70, XYLB, PRKCI, PAK6, DYRK4, TSSK6, ABL2, MKNK2, MAPK14, PI4KB, PI4K2A, NEK10, MAPK3, DLG3, DSTYK, ROR2, CSNK1D, BMP2K, RIOK3, CKM, AKT1, MAP3K12, PRKCB, CSF1R, PRKAR1A, SCYL3, HIPK4, COQ8B, COASY, NEK7, TNK1, BLK, FN3KRP, PCK2, TPR, PEAK1, CAMK1D, MAP4K4, ABL1, PIK3C3, MYLK2, FGFR3, RPS6KA3, DCK, FGR, MAGI1, CHKA, MAPK10, PRKD2, PI4K2B, CAMK2A, CDK7, PLK2, CDK20, NPR2, TP53RK, FES, MAP3K20, TRIB3, TYK2, CKMT1A, HIPK3, PSKH1, MINK1, PFKFB3, PRKAA2, TNNI3K, PRKACB, TWF2, MAPK6, ERBB3, ERN1, RFK, ADCK2, NMRK2, PDGFRA, GSK3A, NADK, LATS2, PRKAR2B, DCLK2, IKBKE, ERBB2, PDHA1, TWF1, EPHA6, DAPK2, TGFBR3, PNCK, CDK18, NAGK, BRSK2, CASK, RIPK1, RPS6KB2, CDC42BPG, PFKP, TIE1, MAP3K14, HCK, GUK1, CAMKV, NEK8, EPHA2, TRPM7, CCL4, SRPK1, PIP4K2C, TKFC, MPP7, PRKG2, TPK1, PAK2, CSNK2B, ACVRL1, NEK4, ILK, CDK16, CAMK4, EXOSC10, RIPK2, SCYL2, MAPKAPK3, PKM, PDXK, CDK4, CKB, SGK1, CSNK2A1, PRKAR2A, WNK1, STK11, GRK3, C17orf75, KDR, MPP4, PHKG1, MARK2, PANK4, STK32A, ACVR2A, GALK1, ADCK1, MPP2, PIK3R1, FYN, BMX, MAP3K7, PRKAB2, MAST2, PHKA2, CIB1, CSNK1G1, PRKCZ, CSNK1E, CALM1, STK32B, YES1, AXL, TGFBR2, IP6K2, PTK2, EPHA1, STK17B, ULK2, PLK1, MAP3K11, SLAMF6, RIOK2, NME2, PIK3R4, RAF1, EPHB4, FGFR1, LCK, MAPK1, SNRK, MARK3, CLK2, WHR1, MAPK12, TSSK1B, INSRR, DGKB, ARAF, PRKX, STK25, SPHK1, STYK1, CKS2, EPHB6, LAMTOR3, TTK, GCK, PTK2B, PHKA1, CALM3, PMVK, SGK2, CDK2, TK1, HSPB8, EIF2AK4, DGKK, TYRO3, ATP23, UCK2, ALK, DLG1, MAST1, AK3, RPS6KA5, NEK5, PIK3CG, PRKAR1B, FASTKD1, DYRK3, PRKACA, PRKD1, FASTK, PKMYT1
Column: mmc2.xlsx-Sheet1-Table_S1_-_Kinome_gain-of-function_and_loss-of-function_screens_of_WNT_signaling_identify_AAK1_as_an_inhibitor_Related_to_Figure_1
Caption: conditioned media (CM) for an additional 16 hr before lysis and BAR/Ren reporter quantitation (**Table S1**)  Table S1. Kinome Gain-of-Function and Loss-of-Function Screens of WNT Signaling Identify AAK1 as an Inhibitor, Related to Figure 1

Genes (48): AAK1, KSR1, BMX, CLK1, MYO3B, CAMK2B, PDGFRB, PTK7, ACVR2B, EIF2AK3, LMTK3, LATS1, MATK, NEK1, MAP2K3, SLK, MAP3K8, PRKX, PIM1, STK10, PRKCI, EPHA5, NLK, SCYL1, ERBB3, PAK3, STK35, MAPKAPK3, FGR, PDK2, DYRK3, MAPK8, ACVR2A, WNK3, SRC, FLT4, ITK, ATM, PTK6, SLPI, DSTYK, EPHA3, IGF1R, CSNK2A1, AKT2, UHMK1, RET, HUNK
Column: mmc2.xlsx-Sheet1-Unnamed_4

Genes (683): MAP3K12, ANKK1, PIK3CD, CSNK1G1, CAMK2A, SGK3, PHKG1, TRIB3, PRKCI, NEK10, PRKACA, PIP4K2C, SCYL2, ROCK1, TWF2, STKLD1, TNIK, INSRR, STK11, DGKD, DCLK2, CDKL1, BRD2, SGK2, CDC42BPA, GSK3A, CDK9, PDK2, SRPK3, PI4K2A, CASK, CDK18, ACVR2A, GALK1, SMG1, STK24, SCYL1, MAPK11, ROCK2, PIM1, PCK2, ITPKA, NEK9, DGKZ, MAP2K4, BRDT, SRPK2, CHKB, INSR, DSTYK, MYO3A, CARD14, CDK16, CERKL, MINK1, NME7, TRIB2, TGFBR2, AAK1, MARK3, UCKL1, TEC, ROR1, RIPK2, DLG2, TAOK1, GK2, GRK6, DLG4, PTK2, IRAK1, RIOK2, NEK4, RPS6KA3, PRKAR1A, TRIB1, PINK1, TTN, NAGK, PRKAG1, PRKCH, GK, AKT1, ALK, PDK1, NEK2, PLK2, CMPK1, CKMT2, CLK3, PHKB, ULK2, EPHA5, TLK2, PMVK, CDC7, BMX, PI4KB, MAP4K2, MIP, MAPK9, GSK3B, PRKAR2B, GNE, PIK3C2A, CKMT1B, MAPK3, HK1, FYN, DGKH, DLG5, CDK11B, TAF1, MAPK12, CSNK1E, RPS6KA1, PRPS1L1, MAP2K7, STK40, NEK5, PIM3, PIK3R4, AK9, RPS6KB1, CSNK2A2, DTYMK, DLG3, RIPK4, PRPS2, STK36, RIOK1, MVK, PIK3CA, SRPK1, WEE2, GRK2, NEK1, PIP4K2B, MAP3K19, SPHK1, MAPK13, WNK2, TANK, KIT, VRK2, FGFR3, MAPKAPK5, EPHA7, EPHA1, NME3, NTRK2, IP6K2, NUAK1, MAPKAPK2, BTK, MAPK15, TRPM7, CSNK1G3, EPHB1, LCK, CAMK2G, NME1-NME2, HK2, ALPK2, JAK1, EPHB6, CHEK2, TTBK1, TAOK2, ERBB2, DLG1, NEK11, POLR2K, MAPK14, LIMK1, ITPK1, PAPSS1, MAGI2, PIK3CB, FLT3, ADCK2, CSF1R, MAP3K4, CDKL4, PRKAG3, BAIAP2, STYK1, DAPK2, SCYL3, ATR, RET, TP53RK, CCT2, GALK2, DGKE, TYRO3, PIK3R2, CAMK4, PFKFB2, CDK15, GRK5, MAST2, MATK, BRD3, AURKA, STC1, DYRK2, MUSK, RIOK3, CDK4, MARK2, LIMK2, CSNK1G2, MAP3K14, GRK4, ADCK5, BMPR1B, PTK6, PLK4, SGK1, PKMYT1, ALDH18A1, RBKS, JAK3, PASK, STRADA, GRK3, PDPK1, STK3, MAP2K1, STK17A, MAGI1, WHR1, PFKFB1, ETNK1, CERK, ILK, SPHK2, ABL2, CRKL, POLK, ERBB3, PHKA2, MOS, AK1, PI4K2B, STK38, TXK, TSSK2, DCK, PHKA1, PRKG1, NME1, CDK12, DGKB, PAK1, PIM2, BLK, WEE1, TRIM24, MAP3K10, ERN2, EEF2K, MAP2K3, PDK4, FGFR2, DGKG, MPP4, ULK4, JAK2, ETNK2, PI4KA, PLK3, PAK2, ERBB4, MAST3, BRAF, AKT3, AK7, PGK2, MAK, TNNI3K, MAP3K3, MAP2K2, EPHB2, PKD2L2, ADGRA3, HERC2, CKB, MAPK8, ITK, CDK8, CILK1, SBK1, TAOK3, PRKD3, CAMK1, FES, PRKCA, EPHA8, MAP2K6, MARK1, CLK1, PIP4K2A, PTK7, PFKFB4, MAPK6, IGF1R, ITPKB, CDK10, NEK8, PKN3, DCLK3, PDZD2, CHKA, COQ8B, BRSK1, PCK1, CAMKK1, RAB32, RAF1, FCSK, DMPK, AK3, HIPK3, STK17B, MAPK1, SHPK, PSKH1, HIPK2, PDIK1L, RPS6KA5, DYRK3, CDK14, NEK6, VRK3, CSNK1D, GUCY2D, UCK2, GUCY2C, PIK3C2G, PRKD2, CAMK1D, DGKA, GAK, CAMK1G, GCK, PRKCQ, STK25, MYLK2, ALPK1, PDXK, PRKCZ, POLR3K, FN3K, MAPK7, ALPK3, OXSM, PRKCE, TTBK2, MKNK2, PAPSS2, MAP3K9, DYRK1B, MYO3B, GRK7, RPS6KC1, UHMK1, NTPCR, ACVR2B, NTRK3, TTK, NME8, PRKACG, LYN, MAP4K4, TWF1, PIKFYVE, ABL1, STK16, EPHA10, IRAK4, OXSR1, HASPIN, MAPKAPK3, CDK5, PAN3, PXK, PSKH2, PRKAG2, HCK, KSR2, AURKC, RPS6KL1, STK31, TNK1, ROR2, STK32B, CIT, HUNK, TNK2, RFK, CDK20, MAP3K5, TYK2, PFKFB3, PFKL, PRKAB2, COASY, PHKG2, HSPB8, MLKL, IKBKE, COQ8A, MAP3K1, CDC14B, AK4, MAP3K6, CDK3, PRKAR2A, PAK6, MAP2K5, PAK4, STK33, FER, FGR, EPHA6, NME6, DAPK1, TRIM33, TJP1, RIPK3, BMP2K, ERN1, KDR, ARAF, GUK1, IPMK, PIK3R3, WNK1, KALRN, TSSK1B, PDGFRA, ATM, CDKL2, RPS6KB2, MASTL, IP6K3, MARVELD3, FLT1, FASTK, LMTK1, HK3, MAP3K8, LMTK3, RYK, MAP3K2, NEK7, MPP1, TBK1, PIK3C3, DDR2, NLK, CDK11A, EPHA2, MAP3K7, TRIO, EVI5L, NRK, MAST1, PDK3, WNK3, CDKL3, TPK1, NRBP2, TJP2, PRKCG, PRKACB, RNASEL, CDK13, TJP3, TSSK4, TKFC, PALS1, PFKM, HIPK1, PANK1, LMTK2, PRKCD, NME5, PRKDC, ADK, RAPGEF4, MAP4K5, CDKL5, PAK3, MAP3K15, DGKI, MYLK, PRKAA1, BRSK2, ACVR1C, TESK2, FGFR1, PIP5K1A, MAPK4, EPHA4, PNCK, PIK3CG, YES1, MAP4K3, RPS6KA4, LRRK1, CDK19, MAST4, RALB, STK35, TRIM28, IKBKB, CAMKK2, TRPM6, PRKAR1B, SRMS, MTOR, TRRAP, IRAK3, HIPK4, NADK, MAP3K20, PTK2B, MAP3K13, LATS2, AMHR2, MPP3, EPHA3, PKN2, STK4, TK1, CDC42BPB, DGKQ, VRK1, KHK, MPP2, TGFBR1, MARK4, DDR1, SRC, SPEG, NAALADL1, DGUOK, BUB1, CDK2, IRAK2, TSSK3, AKAP13, AGK, NDUFA10, TK2, UCK1, CSNK1A1, PKLR, RIPK1, FGFR4, IP6K1, PRKG2, MAP4K1, DYRK4, KSR1, STK32C, GUCY2F, SNRK, CDC42BPG, PRKX, DYRK1A, CDK7, TEK, PRKD1, CHUK, WNK4, CSNK1A1L, NME4, PRKCB, PRKAA2, SLK, ABCC1, BMPR2, AKT2, TAF1L, FLT4, TEX14, CSK, CSNK2A1, NEK3, BMPR1A, PDGFRB, STK10, BCR, EIF2AK1, SKP1, MERTK, PBK, CLK2, EGFR, CAMK2D, TLK1, MST1R, CDK6, EIF2AK3, LTK, CLK4, TIE1, PKN1, RAD18, RPS6KA6, STK38L, PRP4K, CHEK1, LRRK2, SYK, RAB38, AK2, ROS1, ZAP70, NPR2, CTNNB1, ACVR1B, PANK3, NPR1, GRK1, EPHB3, NTRK1, STK32A, DCLK1, PAK5, CKM, TAF9, BCKDK, ADCK1, STRADB, TSSK6, PGK1, CDK17, NRBP1, MET, PKD2L1, XYLB, ACVR1, PRPS1, PIK3C2B, CAMKV, PIP5K1B, PIP5K1C, TESK1, PIN1, CAMK2B, STK39, NUAK2, EIF2AK4, HKDC1, ULK1, AURKB, ULK3, NME9, DAPK3, LATS1, AK5, PFKP, AXL, FRK, RAPGEF3, SIK2, MAP3K11, MAPK10, RPS6KA2, EPHB4, ITPKC, BRD4, PKM, MKNK1, ACVRL1, MELK, BUB1B, EIF2AK2
Column: mmc2.xlsx-Sheet1-Unnamed_13

Genes (359): PKMYT1, NTRK3, TYRO3, TLK1, AURKB, CAMK1, LIMK1, LATS2, PDPK1, AURKA, WNK3, GRK1, NIM1K, GSK3A, EPHB4, IKBKE, NTRK1, MAP2K4, MAPK15, MAP3K9, TAOK3, PRKX, FLT4, MAPK1, LRRK2, PHKG2, IKBKB, PIM3, NUAK1, MST1R, DCLK2, TNNI3K, MYO3A, MAP4K1, HIPK1, CDK5, CDKL3, HIPK3, ULK2, LIMK2, AKT2, TESK1, MAPK8, MAPKAPK2, ACVR2A, MAP2K5, MAPK3, PIM2, FRK, WNK2, RIOK2, PAK1, MKNK1, BTK, MYLK2, TEC, AURKC, MAP3K3, DMPK, EIF2AK2, BMPR2, CDK13, MUSK, CDK3, MAP4K3, CLK4, CSNK2A2, STK33, PLK2, PTK2, PTK6, ULK1, SRPK1, TAOK1, ACVRL1, TGFBR2, CDK14, PIK3C2B, EPHA2, MARK1, CIT, CDK18, SLK, MERTK, BLK, PIP4K2C, CDK2, ABL2, MAPK7, ANKK1, PRKCH, PLK4, DCLK3, PIK3CA, MAP2K2, VRK2, MKNK2, STK17B, CDK8, CHEK1, AXL, FES, NEK2, SIK2, LYN, BRSK2, MAP3K6, IGF1R, DDR1, CSNK1G2, PKN1, NEK6, CDK11B, STK38L, TSSK1B, DAPK3, SRMS, CASK, RIOK3, MAP2K3, ERBB2, STK3, MTOR, LCK, CHUK, DYRK2, MAP4K2, ROS1, MATK, DDR2, ACVR1B, CDK9, PIP4K2B, EGFR, CSNK1G3, EPHA6, PRKCQ, MYLK4, SNRK, MAP2K7, EPHA7, LTK, WNK1, NLK, MAPK10, PIP5K1A, PAK3, DCLK1, GRK3, RET, MARK3, CAMK2B, TSSK3, CDKL2, STK16, EIF2AK1, LATS1, PIK3CB, ALK, MYLK, CDC42BPA, TAOK2, EPHA5, EPHB3, AKT1, TNK1, CHEK2, PRKD1, CAMK1G, PKN2, ROCK1, PAK2, NTRK2, BUB1, PIK3CD, CLK2, SGK2, RIPK2, PDGFRB, MAP4K4, MAK, STK10, MAP3K2, STK39, TIE1, PRKCI, MAP2K1, PRKCE, HUNK, TNK2, GSK3B, TGFBR1, TXK, PRKCD, ERBB3, SGK3, FGFR4, NEK4, MET, PAK4, MARK4, WNK4, KIT, MAP3K10, SRC, MST1, FGFR2, CDK16, CLK3, TLK2, NEK1, EPHB1, TNIK, PAK5, IRAK4, INSRR, MYO3B, OSR1, MAP3K1, MAST1, CAMK2D, PLK1, TEK, NEK9, MAP3K5, MAP3K19, PAK6, BMPR1A, NEK7, ACVR2B, STK11, PI4KB, EPHA1, ZAP70, NUAK2, PRKG1, GRK2, HIPK4, FER, BMX, CSNK2A1, WEE2, STK36, PIKFYVE, TTK, KDR, ERN1, SIK3, ERBB4, PIK3C3, STK17A, DAPK2, PRKG2, STK25, CDK11A, PRKD3, CSNK1A1L, RIOK1, EPHA8, BMPR1B, IRAK3, CAMKK1, MAP3K20, HIPK2, SBK1, CDC42BPB, CLK1, CAMK4, FGR, FLT1, MAPK9, INSR, CDK15, ITK, AAK1, NEK10, CSNK1G1, MARK2, BMP2K, COQ8A, NEK11, CAMK2A, NEK3, RIPK1, GAK, TRPM6, PIK3C2G, SGK1, CDK4, CAMK1D, BRSK1, EPHB2, STK32C, PIK3CG, EPHB6, MAP4K5, RPS6KB1, CAMKK2, STK24, PLK3, FLT3, ULK3, GRK4, MELK, MAP3K15, CSK, EPHA4, GRK7, FGFR1, STK35, MAP2K6, DYRK1A, TBK1, ROCK2, DYRK1B, WEE1, CDKL1, STK26, RIPK4, COQ8B, EPHA3, CDKL5, BRAF, CDK7, PHKG1, CSF1R, SYK, CSNK1D, FGFR3, PRKD2, SRPK2, CAMK2G, SRPK3, PDGFRA, FYN, CILK1, MINK1, DSTYK, IRAK1, PIP5K1C, DAPK1, MAPKAPK5, RAF1, MAP3K11, STK32B, CDC42BPG, NEK5, CDK17, AKT3, CSNK1E, MAP3K13, STK32A, HCK, MAP3K4, PTK2B, PIM1, HASPIN, CSNK1A1, ACVR1
Column: mmc3.xlsx-Sheet1-Unnamed_1
Caption: 406 wild-type protein human protein kinases at 1 μM concentration (Figures 2C and S1B; **Table S2**)  Table S2. KINOMEscan Results for AAK1 Compounds, Related to Figure 2

Genes (389): TYRO3, GSK3A, STK10, STK17A, MAPKAPK2, IKBKE, CHUK, EIF2AK4, TEK, RET, GRK4, IGF1R, AKT3, HCK, PRKCI, STK39, KIT, PRKACA, PLK3, MAP4K1, MET, STK32C, DYRK1B, PLK4, PIK3C2G, MAP3K13, MAPK8, MAPK11, CAMK4, CDK3, DMPK, MAP2K6, PHKG2, PAK3, STK17B, PIP4K2B, CDK19, PI4KB, PRKD3, EPHB2, YES1, PIK3CG, GAK, CHEK1, ROCK2, MATK, BMX, MAPK6, DYRK2, RIOK3, MAP3K11, BTK, PRKG2, EPHB6, RIOK1, BRSK1, FES, MINK1, ROCK1, RPS6KA2, LATS1, PDPK1, IKBKB, PAK6, MARK1, DDR2, STK16, MUSK, HIPK3, CLK2, MYO3A, AURKB, RIPK2, MAP2K5, CSNK1A1L, RPS6KB1, DAPK3, PNCK, CAMK2B, TEC, NEK7, AURKA, MAST1, ACVR2A, PRKD2, NTRK3, FLT4, PDGFRB, AURKC, NLK, CDK13, MAP3K15, EPHA5, SRC, MAP3K9, MYLK2, ITK, STK11, FRK, HUNK, ERBB4, ROS1, RPS6KA1, RAF1, TNNI3K, NEK1, WNK2, EGFR, INSR, ULK3, STK24, CDK7, PDGFRA, TGFBR1, EPHA2, CDK4, TAOK3, CDK18, JAK2, MST1R, TNK2, EIF2AK2, CDK2, RPS6KA4, BMP2K, GSK3B, CAMKK2, PRKACB, NTRK2, SNRK, MAP4K5, MAP4K2, PTK2, WEE1, FER, TSSK1B, CDC42BPA, PHKG1, SLK, DCLK1, SIK1, TSSK3, NEK6, PIKFYVE, STK35, NEK3, BRSK2, LCK, MAPK1, MARK4, INSRR, STK32B, CASK, CLK1, CAMK2D, MAP3K4, MAP4K3, PRKCH, KDR, MAPK14, ALK, TRPM6, MAP3K3, MAP3K6, RIPK1, CDKL3, CSNK2A2, FGFR1, CSNK1E, PIK3CA, PKMYT1, NEK5, CDK11A, EPHB1, STK38L, MAP2K1, CDK14, MAP3K14, PLK2, STK33, STK25, FGR, DAPK2, EPHA4, ABL1, CIT, PRKAA2, RIPK4, MAP3K19, MELK, JAK3, NEK9, CDK17, MAPK7, LIMK2, ULK1, ANKK1, EPHA7, MYLK, ACVR1, SGK1, LIMK1, PKN2, NUAK1, ERBB2, PRP4K, SRPK2, PRKX, CDKL5, HIPK2, AXL, TAOK1, EIF2AK1, CDC42BPB, CAMK1D, PAK5, TIE1, BMPR2, PIP4K2C, MTOR, WNK3, EPHB3, RPS6KA5, GRK2, SGK2, EPHB4, PIP5K1A, MKNK1, CDK8, CDK11B, CDK16, CDK15, MAPK3, GRK1, IRAK3, STK32A, PIK3CD, TYK2, AKT2, TBK1, LYN, PRKG1, EPHA6, CILK1, MAK, PRKCQ, TESK1, PLK1, SYK, FGFR4, FYN, MYLK3, NEK2, IRAK1, BLK, ACVRL1, PRKCD, MAP2K3, RIOK2, CAMK1G, ERN1, HASPIN, SBK1, TNK1, CAMK2A, DYRK1A, CSNK1G3, CAMK2G, PTK2B, SIK2, MYO3B, COQ8B, PTK6, MAP3K5, STK4, MAPKAPK5, MARK3, MERTK, MAP3K10, PIM3, ABL2, CAMK1, CAMKK1, MAPK9, MAP3K7, ZAP70, SGK3, PIK3C2B, DCLK3, MAP2K2, ERBB3, MARK2, AAK1, NTRK1, COQ8A, PRKD1, TXK, JAK1, WNK4, ACVR2B, RPS6KA6, CDKL2, MYLK4, PIM2, NEK10, MAP3K2, PIK3C3, MAP3K20, WNK1, STK38, GRK7, STK3, PRKAA1, MAPK15, PIK3CB, SRPK3, TTK, WEE2, MAPK12, MAPK4, FLT3, MAPK13, DCLK2, NEK11, DAPK1, BMPR1B, TLK2, DSTYK, CSNK1A1, DDR1, ULK2, CSF1R, MAP2K7, PAK4, CHEK2, TLK1, CLK4, STK26, SRPK1, CSNK1G1, AKT1, MAP2K4, CSNK1G2, CDK9, HIPK1, BMPR1A, NEK4, EPHA1, TNIK, MAPK10, PIP5K1C, HIPK4, LTK, PAK2, MAP3K12, FGFR3, EPHA8, LRRK2, PKN1, PRKCE, FGFR2, SRMS, NUAK2, GRK3, OXSR1, MKNK2, CSK, MAP4K4, PIM1, BUB1, STK36, EPHA3, MAP3K1, ACVR1B, FLT1, BRAF, CSNK1D, CSNK2A1, LATS2, CDKL1, IRAK4, CDK5, CLK3, CDC42BPG, TAOK2, VRK2, RPS6KA3, TGFBR2, PAK1
Column: mmc3.xlsx-Sheet1-Unnamed_2
Caption: 406 wild-type protein human protein kinases at 1 μM concentration (Figures 2C and S1B; **Table S2**)  Table S2. KINOMEscan Results for AAK1 Compounds, Related to Figure 2

Paper: PMC6315376
